Paper: PMC5882800
Source: Rummagene, which extracts columns of genes from supplementary tables. Genes are given as human symbols even where the study used another organism, and not in the table's order.

Column: 41598_2018_23063_MOESM1_ESM.docx-1-GENE_NAME
Caption: profiles of nasal samples obtained from a group of newborns and infants (N = **1**)  Supplementary information
Genes (395): ABCB7, ABCD1, ACOT9, ACSL4, AFF2, AIFM1, AMER1, AMMECR1, APEX2, APLN, APOO, APOOL, AR, ARAF, ARHGAP4, ARHGAP6, ARHGEF6, ARHGEF9, ARMCX1, ARMCX2, ARMCX3, ARMCX4, ARMCX5, ARMCX6, ARX, ATG4A, ATP6AP1, ATP6AP2, ATRX, AWAT1, BCAP31, BCORL1, BEX1, BEX2, BEX3, BEX4, BEX5, BRCC3, BRWD3, C1GALT1C1, CA5B, CACNA1F, CASK, CCDC160, CCDC22, CCNQ, CD99L2, CENPI, CETN2, CFAP47, CFP, CHIC1, CHRDL1, CHST7, CITED1, CLCN5, CMC4, CNKSR2, COL4A5, COL4A6, CSTF2, CUL4B, CXorf58, CXorf65, CYSLTR1, DACH2, DCAF12L1, DCAF12L2, DGKK, DKC1, DLG3, DNASE1L1, DOCK11, DUSP9, DYNLT3, EBP, EDA, EFNB1, ELF4, ELK1, EMD, ENOX2, EOLA1, EOLA2, ERCC6L, ESX1, F8A1, F8A2, F8A3, FAM120C, FAM199X, FAM3A, FAM50A, FANCB, FGD1, FGF13, FHL1, FLNA, FMR1, FOXO4, FTSJ1, FUNDC2, G6PD, GAB3, GABRE, GABRQ, GAGE12F, GDI1, GK, GLA, GLUD2, GNL3L, GPC3, GPC4, GPKOW, GPR101, GPR34, GPR50, GPRASP1, GPRASP2, GPRASP3, GRIA3, GRIPAP1, GSPT2, HAUS7, HCCS, HDAC6, HDAC8, HDX, HMGB3, HMGN5, HNRNPH2, HPRT1, HS6ST2, HSD17B10, HTATSF1, HUWE1, IDH3G, IDS, IGBP1, IGSF1, IKBKG, IL13RA1, IL1RAPL1, IL1RAPL2, IL2RG, INTS6L, IRAK1, IRS4, ITM2A, JADE3, KCNE5, KIF4A, KLF8, KLHL13, KLHL15, KLHL34, KRABD4, LAGE3, LAMP2, LANCL3, LAS1L, LDOC1, LONRF3, MAGED1, MAGED2, MAGEE1, MAGEE2, MAGEH1, MAGIX, MAGT1, MAOA, MAP3K15, MAP7D3, MBNL3, MBTPS2, MCTS1, MECP2, MED12, MID1IP1, MID2, MMGT1, MORC4, MORF4L2, MOSPD1, MOSPD2, MPP1, MSL3, MSN, MTCP1, MTM1, MTMR1, MTMR8, NAA10, NALF2, NDUFA1, NDUFB11, NEXMIF, NHS, NHSL2, NKAP, NKRF, NONO, NR0B1, NSDHL, NUDT10, NUDT11, NUP62CL, NXT2, OCRL, OGT, OPHN1, OTUD5, PABIR2, PABIR3, PABPC1L2A, PABPC1L2B, PABPC5, PAK3, PBDC1, PCDH19, PCSK1N, PCYT1B, PDHA1, PDK3, PDZD11, PGK1, PGRMC1, PHF6, PHF8, PHKA1, PHKA2, PIGA, PIM2, PIN4, PIR, PJA1, PLP2, PNMA3, POLA1, PORCN, POU3F4, PPP1R3F, PQBP1, PRAF2, PRDX4, PRICKLE3, PRPS1, PRPS2, PRRG1, PSMD10, PTCHD1, RAB33A, RAB39B, RAB9B, RADX, RAI2, RAP2C, RBBP7, RBM10, RBM3, RBM41, RBMX, RBMX2, REPS2, RLIM, RNF113A, RNF128, RP2, RPGR, RPL10, RPL36A, RPL39, RPS6KA3, RPS6KA6, RRAGB, RTL5, RTL8A, RTL8B, RTL8C, SASH3, SAT1, SCML1, SCML2, SH3BGRL, SH3KBP1, SHLD2, SHROOM4, SLC10A3, SLC16A2, SLC25A14, SLC25A43, SLC25A5, SLC25A53, SLC35A2, SLC7A3, SLC9A6, SLC9A7, SLITRK2, SLITRK4, SMARCA1, SMS, SOWAHD, SPACA5, SPIN3, SRPX, SSR4, STAG2, STARD8, STEEP1, STK26, SUV39H1, SYN1, SYP, SYTL4, TAB3, TAF1, TAF9B, TASL, TBC1D25, TBC1D8B, TCEAL1, TCEAL2, TCEAL3, TCEAL5, TCEAL6, TCEAL8, TCEAL9, TFE3, THOC2, TIMM17B, TIMM8A, TLR8, TMEM164, TMEM185A, TMEM187, TMEM255A, TMEM31, TMEM47, TMLHE, TMSB15A, TMSB15B, TMSB4X, TRMT2B, TRO, TSC22D3, TSPAN6, TSPAN7, TSPYL2, TSR2, UBE2A, UBL4A, UBQLN2, UPF3B, UPRT, USP11, USP27X, USP51, UTP14A, UXT, VBP1, VCF2, VCX2, VMA21, WAS, WDR13, WDR44, WDR45, WNK3, XG, XIAP, XK, XKRX, YIPF6, ZBTB33, ZC4H2, ZCCHC12, ZCCHC18, ZDHHC15, ZDHHC9, ZIC3, ZMAT1, ZMYM3, ZNF182, ZNF275, ZNF280C, ZNF41, ZNF449, ZNF630, ZNF674, ZNF711, ZNF75D, ZNF81, ZXDA, ZXDB

Column: 41598_2018_23063_MOESM1_ESM.docx-2-X-linked_Gene
Caption: profiles of nasal samples obtained from a group of newborns and infants (N = **1**)  Supplementary information
Genes (15): BRCC3, CHST7, FMR1, GAB3, GLA, HTATSF1, KIF4A, LONRF3, OTUD5, PGK1, PQBP1, RP2, SLC9A6, TIMM17B, ZCCHC18
